Paper: PMC11210205
Source: Rummagene, which extracts columns of genes from supplementary tables. Genes are given as human symbols even where the study used another organism, and not in the table's order.

Column: es4c04633_si_001.pdf-7-SK30
Genes (6): MT-ND3, MT-ND2, MT-ND6, MT-ND4, MT-ND5, MT-ND1
